Paper: PMC9718832
Gene lists read by software from the paper's tables and supplementary files (Rummagene). Names were converted to human gene symbols, whatever the organism studied; row order is not kept.

Column: 41467_2022_34991_MOESM6_ESM.xlsx-Figure_5-Unnamed_8
Genes (162): HOXC11, NRP2, EFEMP1, RHEB, SOX6, SMAD2, GPM6A, FLRT2, RUNX2, LRP4, GRB7, MYO3B, TBX18, SIX2, TH, ODAM, EPHA7, FGF13, POFUT3, FBN1, OTX2, EPHA8, TNR, EPHA5, GATA3, COL1A2, SRC, NEXN, TGFB2, HOXA4, RFX3, KLF7, GFRA2, HEY2, POU3F4, NR4A2, LGI1, SOX5, EIF4A3, ZIC3, UNC5A, MYBPC3, TFAP2B, PKDCC, KIF16B, NRCAM, ADGRL3, TOX, ARL3, LRP5, SEMA3A, SEMA3C, HES1, NEUROG1, UNC5C, MEIS1, OSR1, HOXB5, MEIS2, CSDE1, LHX1, SPOCK1, VSTM2L, TCF7L2, MAP3K20, OSR2, CYP26B1, CD44, PAX6, TRPV4, SOX9, CHD7, MDGA1, TBX4, FBXW4, JAG1, HAS2, BDNF, BMPR1B, SIX6, CEBPA, BMP4, CNTN6, CXCL12, AXIN2, CCDC182, SMAD6, TBX5, GATA4, GREB1L, UNC5D, ZFPM2, MECOM, DOK2, AUTS2, GAB1, FGFR2, SIX1, NFIB, MFAP2, EFNB2, HOXB6, SOX18, NR2F2, WDPCP, RARB, KIT, MEF2C, ENAH, EPHA3, POU4F2, PIK3R1, LRP2, MAB21L2, SRF, FOXO1, NKX6-1, EFNA5, PLXNC1, WNT2B, ASTN2, FSHR, CLOCK, HOXA9, DNER, PROX1, PITX2, FOXC1, PTF1A, AHI1, NIPBL, NRXN3, HAND1, DAB1, NCAM1, WNT5A, VEGFA, NRXN1, OLFM1, IL10, KIRREL3, MAB21L1, EPHA4, SEMA3D, ROBO2, KMT2A, SEMA5A, PLEK, SMO, TWIST1, TBX20, HOXA7, SEMA5B, PTK2, BMP2, ZFP36L2, BCOR, MELK, KAT8, TBR1, HDAC2, NOG

Column: 41467_2022_34991_MOESM4_ESM.xlsx-NCCE_genomic_loci-Gene_Name_hu
Caption: cell specification, developmental events which are known to involve both NKX homeodomain factors and COUP-TFII**1**  Supplementary Data 1
Genes (1283): COL25A1, EPS8, ALPK1, PRKD1, CRYGN, KCNJ3, ACACA, OR1E1, KLHL8, ZFP36L2, TXNL1, GRB7, POLR3K, CELF2, TAX1BP1, ARHGAP5, MTERF2, SIX6, GDPD5, CIMIP4, UIMC1, SNX14, TLR4, CPNE1, WWOX, BMPR1B, BNIP2, LMO3, C3orf70, SLC25A51, SPRY2, MAF, PLA2R1, ZAR1L, CSMD3, BOC, PTP4A1, ERC2, ZNF326, UBE2D1, BUB3, CMYA5, PAX2, LRRC4, TMEM204, NRP1, SLC16A7, UCP2, USP34, BCAS3, OR1I1, ARK2N, GADL1, PROX1, MAP3K7, NTNG2, OSR1, TBCEL, BEND3, DCAF10, SOD3, ZNF106, CNOT6L, PTPN4, THADA, SHISA4, IZUMO3, C20orf204, ARPC1A, TUBA3C, SYT17, ARHGAP1, NPVF, POLR3B, TEAD1, FOXO3, NRCAM, IFT70A, TOPAZ1, LAMA2, LNPEP, LMOD2, REELD1, GFRA4, TFAP2D, GPR22, AKAP10, UGP2, NMT2, KMT2A, IGF1, PDS5B, AATF, TTC29, CCDC167, PDHA1, FGF13, STX18, HNRNPA2B1, KLHL33, ERAS, RHOU, MOV10, CHN2, LSMEM1, XRCC4, GLI3, LRRTM3, DMRT3, C1orf21, MDGA1, NDE1, KLHL14, UNC5B, DLG5, CYP51A1, AUTS2, EPHX3, LRPPRC, CBLB, IL17A, SHROOM4, KIF6, KCNH7, PRDM1, ADAMTS1, BBS10, CHRM5, GPR151, CDK2AP2, NRXN1, HHIPL1, CPEB2, GMPS, LRFN2, PLXDC2, EBF3, PIWIL2, MYO18A, UBE2T, OPCML, CYP26B1, REPS2, FAM222A, MARCKS, CNTN6, CLOCK, ETV2, AMPH, MBNL2, OLFML2B, FOXO1, NEUROG1, SEMA3D, TOM1L2, RFX3, IL17RD, THTPA, MACROD2, INSIG2, PAPPA, FOXC1, GBA3, KLHL41, TBX20, CC2D2A, SFXN5, RRAGC, TTC34, GRM3, VANGL1, SATB2, FGF16, PRKAG2, BCKDK, SMIM8, CHD6, CNGA2, TBCA, MPPED2, THSD7B, NEK1, TRH, ERI2, ZC3H15, ARHGAP24, KCNH6, PIK3R3, CDIN1, CIT, MCHR2, FBLN5, PPP1R42, DNER, TMPRSS15, ACTR8, SEMA3A, HSPA1B, OSR2, CACNG2, DLG2, NAA11, CCNYL1, TMTC2, ST6GAL1, C7orf33, GFI1, NRP2, SUCLA2, C1QL1, SUV39H1, FEM1C, EPHA8, ATP5PF, SMNDC1, SMG6, LIMCH1, PTHLH, PNP, SP9, PSMD14, PLEKHO2, POU4F3, ELP4, CCND1, ALPK3, OAZ2, GALNT7, RORA, RIT2, GATA3, ULK4, ADAMTS5, PPP1R3A, NDUFAF5, ZNF830, MYRF, FIGNL1, CDH20, NEDD4, PCDH8, SH2D5, KIFAP3, EPB41, MDH1, TCERG1, STOX2, ZBED6, KCNA2, PARD3B, VDR, MSL1, VDAC1, DERL1, GNAS, DOK2, CLSTN3, RXFP2, CRABP2, IL7, IFNGR1, ADAMTSL3, AMMECR1, KATNA1, CARMIL2, OR2D2, AHCTF1, ROBO2, FLNC, EFR3A, RNF8, LCORL, PRICKLE1, LHX9, DIPK2A, MAP2K5, LRRC30, PM20D2, HOXB6, ATP5MC3, CADM2, HTATIP2, ANGPT1, VSTM2A, DGKK, RBFOX2, CNTNAP5, DNM1L, RSPO3, DERA, SERINC1, CAVIN4, TTC9, CFAP90, ZAR1, RAD51B, WDR73, ZNF362, NUDT7, THSD7A, ABCG5, TOM1L1, ASB15, TCAIM, GBX2, KCNH8, SLC7A11, BCL11B, CDH6, TOX3, STX7, UBE2U, FGFR2, PARVA, HORMAD2, BMP2, UNC5A, GPS2, PHYHIP, FOXP2, PRKG1, ARHGAP12, DCP2, RUSC2, SETD1B, TMEM165, ARHGAP42, ECT2, CNPY2, FTCDNL1, PCED1A, VSTM2L, HPS1, SERPINB8, GRHPR, SETMAR, GCNT3, LRP1B, DNAH1, WDPCP, NCOA7, EIF1AX, SIGLEC15, RHOB, RTL5, ASS1, CDC42EP4, BTBD9, GMNC, SLC25A28, TMEM255A, BBS9, MZT2B, DKK2, GNAT1, DRGX, ETS1, RPAIN, MAST4, MGAT4C, HNRNPC, NIPBL, CHL1, LZTR1, BDNF, PKN2, MLPH, ADGRL4, TRIB1, AREL1, KLHL35, LOC102724652, SPTSSA, WNK2, TRIM32, CYP39A1, EPB41L5, CCDC60, DLX1, LMNB1, C5orf47, CDH10, CDC14A, AGMO, ETV1, ZIC3, NOSTRIN, NUDT12, HMGXB3, TRIM42, ALPP, CXADR, UNC5C, OR5A1, POU4F2, PRDM12, MDFIC2, BNC2, NPTX2, PRSS48, BPNT2, SIM1, TP53BP1, PRKCE, DIO2, RBM15B, ARHGAP15, GRIK1, CEBPA, PCDHGC5, MLLT6, DUSP26, CCNB2, BNC1, SYN3, SRSF7, MAPKAP1, PPP1R3F, CSNK1G3, ITGA2B, PSAT1, CNOT6, LMBRD1, SDK2, PLEKHM3, ACKR5, PDE2A, SUGCT, OTOF, P4HTM, PRPS2, ARHGEF6, TDRD15, EFEMP1, MRC2, RHOBTB2, ENPP7, AKAP1, OTX1, GATAD2B, ZNF706, GRXCR1, CDH18, ABI1, TLE4, TCF12, RUNX2, DTNBP1, NR4A3, SNRNP48, TBC1D9, RS1, SLC32A1, NCKAP5L, LRRTM4, GPRIN3, RARB, GRIA3, ABHD2, SATB1, HEATR3, ADD3, GPR176, ZFC3H1, KIF2A, PRKCH, SIMC1, CACNA2D2, PHEX, UBE4B, SHISA2, ZPLD1, ANAPC10, HOXA9, ASAP2, HAS2, RNF152, KCTD18, DLX3, HMCN1, SLC22A23, MZT1, SLC13A1, NR4A2, NFYB, ZSCAN20, CIROP, NPAS2, YTHDC2, SLITRK2, RDH14, KCNMB2, CDC42EP3, STK39, LHFPL4, ODAM, KNCN, AZIN2, IER2, TMED5, ZNF341, ARSI, OLFM3, PPP1R21, MN1, KIT, CYRIA, VWA5B1, LHX1, CDK5R2, MVB12B, GRIN3A, SLITRK1, COL15A1, RAP1B, RFPL4B, TPK1, CDK5RAP1, KIF4B, LGI1, NHLRC3, ADAD1, TCF4, FTHL17, VRTN, ZNF668, GRIA1, NBEA, RHBDD1, KMT2E, GCNT4, MRPS18A, SMARCA2, TBX4, OMG, ARB2A, VPS11, SENP8, TRPV4, KCNU1, LRP5, HENMT1, BAZ2B, PDCD7, CDH5, HOXA4, MESP1, FBH1, PHF8, TENM2, RCOR3, MAFB, ARX, SRSF10, TGIF2LX, DND1, SOX5, PHF1, SOX12, KLHL34, TNFAIP8, FLRT2, C17orf107, HRAS, YBX3, COMP, FEZF1, ICA1, PGAM1, AXIN2, IRX1, MYBPC3, HS3ST2, SERP1, MACIR, ERO1B, MRRF, PWWP2A, ROMO1, DUOX2, OPN5, PDE7B, HACE1, ARHGAP36, RBM41, TSHZ2, FAM241A, EPHA5, BRCA1, NOG, PTGS2, DDX25, SLC9A2, ATP1A1, TUBA1B, BATF3, ARHGEF26, ASPG, OR3A2, ADAMTS6, ETNK1, RAB39B, GUCA2A, ZC3HAV1L, KLHL29, TMEFF2, PLAC1, ESRRB, SRP68, PRR32, PLXNC1, TBR1, SLF2, LMOD3, INSYN2A, TSSK6, BECN1, NABP1, NANOGP8, MAT2B, KLF4, POLL, ZMIZ1, C17orf75, SCRT1, GDF10, MGMT, FAM110B, FBXO33, ZNF281, SOX2, CXCL12, ALG13, FAT3, SIX2, DOCK9, LMBR1, RFC1, SIAH2, POFUT3, ALCAM, MTX3, CHDH, CYCS, LIMA1, ESX1, SEMA3C, INSM2, RFX4, NEXMIF, FGL1, CDH2, BAIAP2L1, PURA, ELF5, RBM27, PLEK, CTBP2, F8, RFX6, TOP2B, EP400, SCGN, WBP1L, FDX1, LUC7L, SAMTOR, PLPP3, GABRG2, CYP7B1, GSX1, CARTPT, CENPP, RFFL, RNF38, ACTG1, VPS37B, TBX18, E2F7, YEATS2, CCDC182, MYOF, SLC51A, NKX2-3, NEDD1, MSRB3, EYA4, DNAJB9, EHF, PAX6, EPHA4, TTC23L, AP3B1, HABP2, KBTBD2, HECTD3, FHIT, ATP1B4, RAG2, TMEM86A, RAB11FIP2, VRK2, NFIA, PHTF2, EPHA7, FHOD3, TTC36, HIVEP3, KLHL4, C4orf33, MTMR7, HOXB2, SLC10A4, FOXB1, SEC16B, ADCY10, TNXB, FBN1, BTBD3, PEG10, TAC3, CAPN13, ZNF521, CCDC34, STON1-GTF2A1L, STK33, TTI1, MECOM, CRTC3, HNRNPUL1, ARID5A, CDH8, TECRL, ZER1, NR5A2, NTN4, RBM24, TENM3, GLRA1, MAGEL2, ZNF407, PPARGC1A, BRINP3, ADGRL2, EXOC6, TRIL, ARL3, HSPA14, ICOS, HAND1, DHX8, POLR2H, PPARG, ATN1, MEGF11, TIPARP, IGFBP2, SRF, NKX6-1, ZBTB20, RIMKLA, CNTNAP2, STAC3, PSMC2, EEF1AKMT1, IL10, STEAP4, GREB1L, NRAS, OR5W2, TXNDC2, SMC5, ACP6, PRICKLE2, PAH, TAFA1, LMO4, WNT5A, ADAMTSL1, RANBP17, TFEC, PCDH17, DEGS2, NTAN1, GSG1L, SASH1, ACAP2, GPD2, ENAH, POU3F4, PARD3, SEC23IP, SUPT16H, ARHGEF10L, POU5F1B, SPAG8, TMEM117, FBXL20, DCLK1, CDKAL1, PCDH9, EIF4A3, TCP11L1, TBX5, CACTIN, DDX3X, MCRS1, ARRDC3, EPHB1, CFAP418, GLT8D2, TMEM38B, GLDN, SIRPA, F5, TSHZ3, FOXN3, FBXL17, EPAS1, ACVR2A, PAX9, ZBTB7C, LRGUK, FRMPD3, CFAP299, TASP1, HUWE1, TBL1XR1, EMC4, AAK1, TH, DICER1, CACNA2D4, CNN3, DHRS9, TWIST1, RPS6KA3, RELT, ISL2, EBLN2, CZIB, OSTF1, ARID5B, PRG4, NR2E1, ZNF687, RBFOX1, EIF2S3B, TTC17, NR1D2, SMARCA1, KCNJ10, ARAP3, GRIK4, LUM, FARS2, CD40LG, ZBTB39, USH2A, SAMD1, ABI2, CCDC81, CASZ1, CLCNKB, TBX3, FOXP1, CHMP4B, NEDD8-MDP1, LOXL1, OR1Q1, ADAR, NAIF1, RPS6KC1, ZFHX3, SNX31, SLC24A2, PCDH19, DMRT2, TAF2, KIAA0040, NHS, PYGL, CORO6, RBM15, LMO1, TMEM114, THOC2, OTX2, ECSCR, MCTP2, OR8H1, GRIK2, MPDZ, SEM1, TTLL6, HDAC9, SH3GLB2, JMJD1C, MACF1, PTPRF, BCOR, CYP26A1, CFAP20DC, MROH2A, DPP10, CD36, SDC1, ZNF827, DMRTA2, SMARCAD1, MAOA, ZFAND3, HNRNPA0, CPPED1, GPR156, SPOCK1, WWC1, MCTP1, APBB1, UNC13D, HMX3, MEX3A, SLC25A22, COLGALT1, UBAC1, FEZF2, GAS1, KAT8, SNX24, PABPC3, DACH1, RAB28, PRTG, TUBA3E, ETV4, GIGYF2, PRDM8, RIMS4, MED13, RAB3D, SCRIB, TTC7B, ARHGAP26, DAB2IP, USP54, IGSF9B, GADD45A, TDRP, MBD6, KCTD3, ENTREP1, NDST4, OR10AD1, MIA3, CASK, SRC, SLC6A14, PDZRN4, EPHA3, CTR9, DRD3, CUL3, DAB1, TANK, PTK2, NHEJ1, MLX, DMD, CD82, CDCA7L, SMO, ATXN7L3, APOL5, HES1, NXPE2, GPAT3, RBM26, HSPA4, ZNF536, EN1, MGA, OXCT1, CNKSR2, CLIC5, TMEM39A, ITGBL1, ASTN2, DCTD, TUBA8, LRRIQ3, URI1, NFRKB, RIMS3, EPB41L4B, ABCA12, SLC9A1, ZFPM2, SOX9, KCTD8, C11orf87, LRP12, CCN1, KHK, SLITRK4, CCNL1, TFB1M, CCDC73, TWF1, FANCD2OS, MYL7, CSRNP3, GPM6A, MTSS2, LRP4, MIGA1, POU3F2, AMPD2, CCDC59, WWP2, TCF7L2, CPNE2, MEP1B, CNTNAP1, FGF20, EFNB2, LRRC4C, SP8, GALNT5, MGAT1, CTTNBP2, ANKS1B, TRPS1, CTDSPL, SORBS3, CYB5B, RNF220, FAM50A, DSCAML1, MSX2, PMFBP1, WDR25, XPOT, ZC3HC1, ATAD2B, DOCK2, POGZ, DUT, CD44, CSF3R, COL16A1, PGP, WNT2B, RAB13, USH1G, B3GAT1, TBX15, RXRA, PDX1, BFSP1, HOXA3, HOXA7, PIGV, NEXN, PELO, FMR1NB, OLFM4, PCF11, TCF24, MBD3, PARG, CNTN5, FSCN2, PSMC5, HCN3, MBIP, GYPA, PLA2G10, GABRB1, NXPH1, SGCD, CLCNKA, MYO3B, PGCKA1, INSYN2B, LHX4, RRAS2, CSDE1, SAV1, IL15, EPHB3, SPATS1, DOCK10, KLHDC10, ZNF644, NRXN3, DIAPH2, RUNX1T1, ANK2, GATA4, TSHZ1, NOLC1, RABGAP1L, MEF2C, USP25, NRSN1, NRIP1, AGBL3, OTP, OR1E2, CCDC171, CTNNA3, MARCKSL1, EEIG1, CDKL1, MROH9, GABRB3, ZZZ3, ABTB2, DCAF12L1, CDH4, TNR, UMPS, PRRX1, ADRA2A, GFM2, DGKG, RAP1GDS1, AGAP2, ZNF449, SRP14, CD180, SOX3, ZNF423, MEI4, SGSM1, LRP2, VAV3, MYL9, CC2D1B, ZNF142, ZNF462, NTF3, ESRRG, BMP4, C1orf94, SALL1, SYTL2, CRYBB3, WDR24, LRMDA, NKX2-8, FMN2, RRAGB, NKAIN2, NECAP1, RGL3, GAREM1, SLC38A12, SLC66A1, PPIC, FIGNL2, ETNPPL, SLC14A2, SEMA5B, AGA, GSPT1, HERC1, PCNT, NEDD9, PLAG1, ZBTB25, GSE1, IQSEC2, CSNK2A2IP, COPB2, CD28, PAQR5, LRRN3, MEIS2, PTPRD, FAM50B, NPR3, SPRED1, PTF1A, STX19, BMP1, SRSF3, FOXO6, SIM2, SOX6, C4orf51, SYNE2, MFAP2, PRPH2, PCDH20, NPAS3, PSMB7, C2CD5, NEUROG2, IGFBP7, DYNC1I2, TAFA2, FGGY, SMIM12, NECTIN3, WEE1, ZNF646, GJA10, BTAF1, PLCB4, GPX2, PACRG, ALDH5A1, MAP3K20, PDCD6IP, SLC39A10, NNMT, SIX1, DAPL1, DYNC2LI1, SLC5A12, INSC, KIAA1549L, PRKCG, CACNG1, INPP5J, CREB5, OTUB1, ARL4A, KIF16B, EBF1, AOC3, EEPD1, LMAN1, KBTBD4, BAP1, PITX2, BNIP1, FSTL4, TLE3, ZNF608, THOC3, ITGB1BP1, COX6C, ARHGAP45, KIF2B, GUSB, FADS3, ST6GALNAC3, NR2E3, TRERF1, TACC2, GPATCH2L, ERLIN1, CDH11, POU2AF3, GFRA2, TRA2A, KLHL10, ACTRT1, UBR2, DEFB112, PTPN6, FBXW4, MMS22L, ATP8B3, ADAMTS9, LYPD6, SET, XPNPEP1, RIMS2, NEUROD4, NFIB, STXBP6, HOXD4, MELK, TMEM260, IRX6, NALF2, GNPNAT1, SLC26A5, EYA2, CSMD2
